Source: Rummagene, which extracts columns of genes from supplementary tables. Genes are given as human symbols even where the study used another organism, and not in the table's order.

Genes (18): ADGRF4 GCNT2 GPR137 GPR26 HDAC3 LONP2 MATK OR2A4 OR2C3 OR7C2 PCDH15 PHGDH PTPN22 SENP3 SLC26A7 TAS1R1 VN1R2 VN1R5
Column: 41597_2024_Article_3880.nxml-Table_4-SYMBOL

Paper: PMC11436766
